Paper: PMC12118864 (part 9 of 10)
Source: Rummagene, which extracts columns of genes from supplementary tables. Genes are given as human symbols even where the study used another organism, and not in the table's order.

Column: pone.0314125.s001.xlsx-Peppermint--Copaene
Genes (100): TOP1, PTPN1, SCD, ESR2, CNR1, PTPRF, CTSD, NR1I3, CES1, TRPV1, NR1I2, NR3C1, PTGES, CYP51A1, CNR2, ACP1, SIGMAR1, SQLE, PPARD, ADORA2A, SRD5A2, PTPN11, HIF1A, ALOX5, PTGER2, CYP2C19, ACHE, RXRB, FNTA, NR1H2, FAAH, UGT2B7, HTR2B, CD81, PPARG, SLC6A2, SREBF2, FABP1, PGR, ADORA3, PTGER1, ADRA2A, TERT, RBP4, TNF, CHRM2, HRH3, CDC25A, BACE1, NR1H3, PRKCH, CCR5, RORA, ADRA2C, PLA2G1B, HSD17B3, FFAR1, ESR1, SLC6A4, SLC6A3, FABP3, RORC, FABP5, HMGCR, MAPK3, PTPN6, PREP, HSD11B2, TOP2A, PLA2G4A, CES2, ADORA1, AR, ATP12A, PPARA, AKR1B10, FABP4, NOS2, DHCR7, PTGS1, SERPINA6, PTPN2, POLB, CYP17A1, SRD5A1, SHBG, SPHK1, CYP19A1, PTGS2, TRPA1, NPC1L1, BCHE, SPHK2, PDE4D, TBXAS1, NR3C2, HSD11B1, G6PD, LSS, CDC25B

Column: pone.0314125.s001.xlsx-Peppermint-Carvacrol
Genes (98): PANK3, CXCR2, TYR, NOS1, PTK6, BCHE, AKT1, GPR84, GABRA1, DRD4, PAK1, JAK1, HTR2B, LDHA, CHRM2, PRKCA, DRD1, HDAC3, CYP26A1, CTSK, DRD5, F2, FGFR1, DRD3, FLT3, CYP11B1, PGR, GPR18, SLC6A3, TUBB1, MAPK9, MAP2, GPR55, CLK1, HDAC10, HDAC6, MAPT, LTB4R, ESR1, ALDH1A1, JAK3, MAPK8, SLC6A4, NISCH, AR, HTR2C, CNR1, GAPDH, IDO1, DUSP3, CHRM1, GABBR2, JAK2, HSD17B3, ALB, ADRA1B, CYP19A1, PTGS1, TRPA1, POLB, EPHX1, ALPL, HTR6, ACHE, AURKA, HDAC11, DAO, CDK2, ADRB2, MC4R, CYP26B1, CA2, QPCT, MAOA, HDAC8, ESR2, ADRB1, ESRRG, KDM4E, HRH4, LDHB, ALOX12, CD38, CA4, NOS3, CA5A, EPHX2, ASAH1, HSD11B1, CCR2, KCNMA1, MAPK10, HDAC1, SIRT2, SLC6A2, DRD2, CHRM5, RNASEH1

Column: pone.0314125.s001.xlsx-Peppermint-Thymol
Genes (96): TGFBR1, NOS3, DRD5, AKT1, TRPA1, POLB, GABBR2, HRH4, BACE1, LTB4R, GSK3B, SCN2A, CHRM1, MAP2, SLC6A4, BRD1, ACHE, TNNI3K, HSD17B3, GRM5, PTK6, ALDH2, CA2, CTSS, MC4R, HDAC1, ASAH1, HTR2B, DRD3, JAK2, TLR9, CD38, ALDH3A1, PRKCA, HDAC10, CYP19A1, HTR2C, LIPE, NISCH, ALDH1A1, SHBG, CHEK1, CYP11B2, FLT3, JAK1, BRAF, CES1, TAAR1, CA5A, TTK, BRPF1, TYR, SIRT2, SLC6A3, MAPT, CBR1, HDAC3, ALPL, HDAC11, MPI, CTSK, CHRM2, CNR1, CDK2, CCR2, CA4, TSPO, HSD11B1, GABRA5, GAPDH, LDHB, ALB, NOS1, GABRA1, SLC6A2, AURKA, ALOX12, TNKS2, PIM2, PIM1, HDAC6, SCN5A, NOS2, MAPK9, ADORA2A, ECE2, CTSL, MAPK10, PTGS1, MAPK14, ESRRG, CYP11B1, MGLL, MAPK8, CXCR2, JAK3

Column: pone.0314125.s001.xlsx-Peppermint-Genanyl_Acetate
Genes (95): NPY5R, NAAA, KIF20A, CA3, IKBKB, ALOX5AP, EPHX2, HTR2A, S1PR1, LRRK2, GLRA1, GRIN2B, PARP1, VCP, ACHE, GRM5, CA5A, CNR1, KCNH2, CTSB, GCGR, GRIA4, SLC6A2, ABHD6, TAAR1, GSK3B, KCNA5, HSP90AA1, CHRM1, CTSS, JAK1, CDC7, CA4, ALDH1A1, LIPE, CCR4, ADRA2A, CYP17A1, CA7, HSD11B1, HTR2C, THRB, CHRM4, BACE1, POLA1, CA2, HRH3, MTNR1B, CTSK, CNR2, DAPK3, TBXAS1, PTPRC, SLC18A3, CTSL, CA12, MGLL, GRM2, FAAH, PTGS2, MAOB, SRC, CHRM3, PDE5A, DCTPP1, BCHE, ALDH2, KDR, CYP1A2, MTNR1A, METAP2, TDO2, CA5B, PIM1, CTSH, SLC6A4, CHUK, CHRM2, GCK, FLT1, CHRM5, CYP2C19, CA14, HRH4, PBRM1, CD38, HTR2B, CA13, NAMPT, EPHX1, SNCA, CYP11B1, ABL1, ALDH3A1, CYP11B2

Column: pone.0314125.s001.xlsx-Peppermint-α-Calacorene
Genes (99): PTPN22, HTR2B, IDO1, MAOB, CYP24A1, PTPN1, PTGS2, RARG, RET, HRH1, CHRM5, CHRM1, OPRK1, DRD2, PTGS1, PTGER4, OPRD1, SLC6A2, TBXAS1, HTR2C, CYP2D6, CNR2, GRIK1, OPRM1, NR1I2, ESR2, CHRM3, F10, BACE1, CNR1, BCHE, CHRM4, NOS2, ADRA1A, ADORA3, PTPRC, CES2, CES1, RXRB, SLC6A4, PIN1, SCN2A, PTGER2, CYP26A1, HSD17B1, CDC25B, RXRA, SHBG, RXRG, NR3C1, MPO, CYP17A1, CYP2C19, ACHE, ADORA2A, MAOA, ADORA1, HRH2, CYP11B2, CXCR3, ADRA1D, PTPRF, PTGER3, CYSLTR1, DRD3, CYP11B1, SCN5A, SCN9A, HMGCR, MGLL, PPARA, CYP1A2, TACR2, SLC6A3, SIGMAR1, EGFR, HSD17B3, RARB, TBXA2R, CHRM2, DRD1, ADRA2C, KDM4A, HTR1B, ADRA2A, HTR6, RARA, CDC25A, AR, CYP26B1, DUSP1, ADRA2B, DRD5, ESR1, RORC, F2, NR1H4, PGR, CYP19A1

Column: pone.0314125.s001.xlsx-Peppermint-Cadalene
Genes (65): SIGMAR1, SLC6A4, MAOA, CXCR3, PIN1, FAAH, ADRA2B, FABP3, SLC6A3, PLAU, ESR2, CXCL8, MGLL, PTGS2, HTR6, KDM4A, ADORA3, CYP3A4, TYR, HTR1D, AOC3, CYP2C19, HRH3, ACHE, ADRA2A, HTR2A, PLA2G2D, CYP2A6, SRD5A2, GABRA1, ADRA1A, ALB, AR, ESRRG, KCNH2, AHR, GSK3B, HTR2B, KCNN4, KDM1A, TRPA1, FABP4, SLC22A6, SLC6A2, ESR1, SLC18A2, PTGS1, PPARA, SHBG, CA2, ALOX5, TAAR1, CES2, CNR1, CYP2D6, CYP1A2, MAOB, HTR2C, CES1, HTR1B, KIF11, HRH1, BBOX1, CYP2C9, CNR2

Column: pone.0314125.s001.xlsx-Peppermint-o-Cymene
Genes (73): HDAC8, ADRB3, TAAR1, KCNH2, TACR2, CHRM1, CYP2A6, CYP3A4, SIGMAR1, HTR2C, ADORA3, ESR1, CA4, ADRA2A, ESR2, AKR1B1, CNR1, CDC25B, SHBG, SLC6A2, HDAC2, KIF11, IDO1, HTR6, CYP19A1, SLC18A2, ANPEP, F2, CYP2D6, AR, HRH1, PPARA, BCL2L1, GABRB3, HTR1D, SLC5A7, AOC3, CA2, CYP1A2, HTR2B, SLC6A3, CNR2, CES2, HTR2A, MAOB, TYR, ADRA2C, SHH, CHRM3, CHRM2, FABP3, ESRRG, SLC6A4, CYP2C19, PTGS2, ACHE, BCL2, FABP4, AHR, MAOA, NR1H3, TRPA1, ADRA1A, ALOX5, CYP2C9, PTGS1, KCNN4, ADRA2B, NR1H2, HTR1B, KDM1A, GSK3B, CES1

Column: pone.0314125.s001.xlsx-Peppermint-α-Cubebene
Genes (98): HNF4A, GABBR2, PTGS2, HTR2B, QRFPR, CHRM3, OPRD1, CHRM1, UQCRB, SLC6A9, CDK2, NR1H3, SLC6A2, ADRA2C, CYP24A1, GPR55, HDAC6, ALK, OPRK1, MAP2, NR3C1, ALOX12, SHBG, KAT2B, SLC22A2, PRKCQ, CETP, SIGMAR1, GCK, TTR, TYMS, NOS1, KCNMA1, IGF1R, SLC6A4, PGR, HTR6, HRH1, TRPV1, GPR18, CNR1, POLB, RXRA, ADCY10, HSD17B1, HRH4, RARB, PRKCD, NR1H2, TYR, ESR1, PIM2, RIPK1, SRC, EP300, CNR2, ADORA3, GPER1, HTR1B, ESRRB, PARP1, ADRA2A, P2RY1, ALOX5, NR1I3, ADRA2B, HCRTR2, CRHR1, FYN, SLC6A3, HSD17B2, HTR1A, SCN5A, SCN2A, NOS3, RXRG, STS, MC4R, CHRM2, CYP19A1, OPRM1, ESR2, TACR2, FNTA, ASAH1, CPT1A, LTB4R, ADRB3, ACHE, KDR, ALOX15, AR, GPBAR1, BRS3, SAE1, SIRT2, POLA1, ESRRA

Column: pone.0314125.s001.xlsx-Peppermint-Linalyl_Acetate
Genes (92): ALDH2, PLA2G7, CTRB1, SLC6A4, GABRA3, TSPO, ADRA1D, PIK3CB, FKBP1A, PSMB1, TRPA1, AURKA, EGLN3, PDE10A, ADORA1, GRM5, PIM1, DHFR, BRD4, GABRA2, IDH1, ADORA2A, EPHX2, CCR8, CHRM3, LIPE, PDE5A, TAAR1, CXCR2, GABRA1, ALOX15, BCHE, PIK3CG, HMOX1, ADRA2B, THRB, CHRNA4, TGFBR1, CTSS, CYP11B1, CHRM2, EGFR, NISCH, KCNN4, KDR, CHRM4, CTSB, CCR5, ADRA2C, TNKS2, C1R, CRHR1, PTAFR, GPR55, GRM2, CYP11B2, PTGS1, ADRA1A, F2, CA2, CHRM1, CTSL, CTSK, GABRA5, ADRA2A, CCR1, HTR6, CHRM5, GABRB3, HRH3, JAK3, P2RX7, JAK2, ADORA3, PIK3CA, HSD17B3, LRRK2, NOD1, CTSH, PPARG, EPHX1, HRH4, METAP1, P2RY1, IDO1, CES1, PLA2G6, HSP90AB1, FLT3, ADORA2B, KCNK2, ELANE

Column: pone.0314125.s001.xlsx-Peppermint-Camphre
Genes (97): CHRM2, FABP5, MGLL, IDO1, PDE7A, AKR1B10, NR1I3, CTSL, CES1, ADH1A, SIRT2, SLC6A3, NQO2, SIGMAR1, FLT3, ADH4, GSK3B, VDR, GLI2, CDC45, HTR7, PTGER2, KCNK2, TBXAS1, NOS2, CHRM1, DRD2, NR1H4, HSD11B2, PPARD, MAOB, HSD17B3, GRM4, PAOX, CES2, GPBAR1, KAT2B, MTNR1A, SRD5A1, POLB, FABP3, HMOX1, SRD5A2, CHRM5, CA1, CYP11B1, CYP11B2, PPARA, AR, CTSK, EPHX1, CHRNA4, SLC6A2, FAAH, CTRC, TYK2, CTSB, CHRM3, FABP4, P2RX7, CDC25A, PARP10, CYP19A1, ACE, ACHE, CYP2A6, MPO, DRD4, CHRM4, PRSS1, ADRA2C, SERPINA6, IMPDH2, FABP2, GABRB3, TYMS, NPC1L1, LRRK2, HSD11B1, CA2, UGT2B7, SLC5A7, ADH1B, GABBR1, SLC22A6, CA4, BRD9, GLI1, G6PD, PARP1, FFAR1, MTNR1B, KCNA5, PTGFR, SHBG, ADH1C, EPHX2

Column: pone.0314125.s001.xlsx-Peppermint-1-octan-3-ol
Genes (95): ADORA2B, DHODH, MAP3K14, HRH3, ADRA2C, HSD17B2, CHRM4, UGT2B7, KCNE1, CYP51A1, AURKA, ADRA1A, NOS2, MTNR1B, AOC3, OPRM1, PTGS1, KIF11, DRD4, HSD11B1, PIM3, KCNA5, TRPV3, TNKS2, ALOX5, JAK3, SAE1, UTS2R, LTA4H, KDM1A, MTNR1A, SLC6A3, JAK2, TRPM8, LIPA, CHRM2, PIM1, ELANE, CES1, CCNE2, NR1I3, EGFR, SCN5A, TYMS, BACE1, CA4, CYP2C19, SCN9A, HMOX1, PTK2, MAPK1, LIPE, FGFR1, NOS1, NQO2, JAK1, CA2, PARP1, INSR, CYP19A1, CYP2C9, PTAFR, CA1, IDO1, TYK2, STK26, ACP3, CASP1, MAPK8, ADORA2A, MGLL, OPRD1, AR, NR1H3, PYGL, PGR, NR3C2, MAPKAPK2, IGF1R, KDR, CHRM1, RPS6KA5, CHEK1, F2RL3, DRD2, CDK1, CYP11B1, SIGMAR1, LRRK2, STK3, CYP11B2, CHRM3, OPRK1, ABCC9, CHRM5

Column: pone.0314125.s001.xlsx-Peppermint-octan-3-ol
Genes (97): EPHA4, CYP17A1, EIF2AK1, CHEK1, KCNH2, CHRM1, ESR1, FABP4, FABP2, FABP3, PER2, PIM3, SCN9A, CHRM5, NR1H4, SHBG, PRKCD, CHRM2, STK3, OPRD1, OPRM1, GSK3B, SLC6A3, JAK3, DPP4, PGR, CA1, STK26, CNR1, AKR1C3, NR1H3, SHH, SLC6A4, OPRK1, CDC25B, NR1I3, CDK1, PRKCG, PSEN2, NR3C2, PIM1, HSD17B2, FABP5, HSD11B1, MAPK1, CYP19A1, LIPA, AR, CYP2C9, CDC25A, UTS2R, MAPK3, CYP11B1, TYK2, PTAFR, KCNA5, NR3C1, HMGCR, F2RL3, ADRA1A, ABCC9, ESR2, PYGL, CYP11B2, JAK2, PARP1, EGFR, GPBAR1, DRD2, CA4, CHRM4, PRKCA, MAP3K14, TRPV1, TYMS, SIGMAR1, HMOX1, AOC3, SPHK1, FFAR1, ACP3, TRPM8, ADRA2C, EPHX2, CHRM3, TRPV3, UGT2B7, LRRK2, IDO1, NPC1L1, JAK1, MTNR1A, PTGS2, ADORA3, CYP2C19, SCN5A, CA2

Column: pone.0314125.s001.xlsx-Peppermint-trans-sabineneHydrate
Genes (97): JAK1, MTNR1B, PABPC1, P2RX7, HTR2C, CDC25A, IMPDH2, TRPV3, PRKDC, G6PD, SLC18A3, GPBAR1, PTAFR, NPC1L1, GABBR1, MAPK1, LRRK2, NR1H4, AR, CA2, OPRM1, AKR1B10, CTSS, ALOX5, ESR1, SHH, MAPK8, NR1H3, TNKS2, OPRD1, TBXAS1, JAK2, PARP1, PPARA, TRPV1, SERPINA6, STK26, PPARD, HSD11B1, CLK4, FABP4, SCN5A, BRD2, ADRA1A, BRD3, MTNR1A, POLA1, KCNA5, ADRA2C, CYP17A1, BACE1, NR3C1, CYP11B2, ICMT, FABP3, OPRK1, PGR, UGT2B7, HRH3, HMOX1, CHRM4, MMP13, HSD17B2, FABP5, SCN9A, NR1I3, SHBG, CDC25B, TRPM8, ACP3, DHODH, EPHX2, NQO2, ESR2, TYMS, CTSK, PRMT3, IDO1, NR3C2, CYP11B1, EIF2AK1, EGFR, PTGS2, BRD4, BCHE, LTA4H, CA4, LIPA, SLC6A3, HSD17B3, CA1, STK3, NR4A1, CYP19A1, DRD2, UTS2R, ADORA2B

Column: pone.0314125.s001.xlsx-Peppermint-Citronellal
Genes (92): SIRT2, CYP11B1, CYP11B2, MTNR1B, CHRM1, F13A1, CHEK1, CTSC, KAT2B, ADH1B, JAK1, ALOX12, PDE7A, CTSL, PGR, TGM2, GSR, TRPV1, HMOX1, CHRM5, JAK2, CACNA1B, PTPN2, EPHX1, ADH7, FABP3, ACE, F2, MMP1, HDAC6, TTR, ADH4, PRSS1, TRPA1, CHRM4, SRD5A2, AHR, SRD5A1, ALDH1A1, TYMS, MTNR1A, FABP5, IMPDH2, ADH1C, CTSB, PARP2, CHRM3, NQO2, PPARD, CTSD, SCN2A, PTPRC, TDO2, IKBKB, MAOA, FABP4, PTPN6, DRD4, AKR1C3, CTSK, AR, NR1I3, CNR1, CYP17A1, SIGMAR1, ALOX15, ADH1A, P2RX7, PARP1, PTPN1, MMP8, PPARG, DRD2, HTR2C, FAAH, ABCG2, CYP19A1, CA12, EPHX2, HDAC1, FABP1, PTGS1, HTR2A, PPARA, PSMB5, MAOB, CYP2A6, HLCS, PIN1, MMP13, GRM5, TERT

Column: pone.0314125.s001.xlsx-Peppermint-Epicedrol
Genes (99): PIK3CB, POLB, GPBAR1, CA1, SCN9A, CYP11B1, BRD4, EPHX2, PARP1, PRKCQ, LRRK2, CYP19A1, JAK2, SCN5A, NR1H4, IDO1, ALOX5, CLK4, NR1H3, KCNA5, NPC1L1, PABPC1, NR3C1, PER2, PTGS2, LIPA, AR, ABHD6, CDC25B, MAPK8, ADRA1A, SLC18A3, P2RX7, EIF2AK1, SIGMAR1, TRPV1, JAK3, ADORA3, NQO2, NR1I3, PRKDC, SERPINA6, LIPE, HIF1A, CNR2, PLA2G7, HRH3, CDK8, BRD2, CDC25A, CNR1, GRM5, CYP17A1, MTNR1B, NPY5R, OPRK1, PIM1, UGT2B7, SLC10A2, PSEN2, TRPV3, CYP51A1, CA4, CA2, PIM2, G6PD, HSD17B3, HSD11B1, ESR2, NR3C2, SLC6A3, ESR1, POLA1, PIK3CD, PGR, OXTR, PRKCD, HSD17B2, PIK3CA, CHRM1, ADORA2A, AKR1B10, BRD3, MTNR1A, TRPM8, ICMT, GABBR1, KDR, VDR, AVPR1A, SHH, CTSS, SHBG, OPRD1, MMP13, JAK1, CYP11B2, NR4A1, CHRM3

Column: pone.0314125.s001.xlsx-Peppermint-Caryophylla-4_8-diene-5-o
Genes (99): HIF1A, CHRM4, SLC10A2, EIF2AK1, BRD3, CHRM1, NQO2, STK3, PARP1, PRKCD, MAPK8, PRKCA, NR3C1, MAPK14, LRRK2, NR1H3, PIK3CG, PGR, PER2, IDO1, PIM3, UGT2B7, EPHX2, KCNA5, PRKCB, HRH3, KDR, BRD2, CCNE2, CYP11B2, NR1I3, EPHA4, KCNA3, CHRM3, PIM1, PIK3CB, MTNR1A, SCN5A, PIK3CA, SLC6A3, OPRK1, NR3C2, BRS3, CYP19A1, SLC6A4, OPRD1, CDK8, CLK4, ALOX5, GRIA2, KIT, JAK2, SERPINA6, PRKCE, ICMT, CYP11B1, FLT3, RASGRP1, PRKDC, CNR2, C5AR1, EPHX1, AR, PRKCQ, PGGT1B, CHRM5, PABPC1, KCNH2, TRPV3, METAP2, P2RX7, NOS1, HSD17B2, HMOX1, PIK3CD, PTGS1, MTNR1B, SCN9A, PRKCG, ADRA1A, BRD4, ABHD6, PTPN22, NPY5R, DRD2, MMP13, HSD11B1, TRPV1, JAK1, PRKCH, GCGR, HSD17B3, LIPA, SLC18A3, BACE1, OXTR, SIGMAR1, GRM5, CASR

Column: pone.0314125.s001.xlsx-Peppermint-β-Selinenol
Genes (98): MTNR1B, MTNR1A, SREBF2, HSD17B2, KCNH2, CA4, CA2, SLC6A4, CDC25B, ATP12A, EZH2, CHRM2, SHBG, PRKCQ, CYP19A1, SCN5A, NR1I3, CLK4, UGT2B7, TRPM8, CHRM5, BRD4, CA1, OXTR, NR1H3, CDC25A, SLC6A2, LIPE, HRH3, PRKCD, CYP11B2, AR, MMP13, KCNA5, PER2, BCHE, PRKCG, CHRM1, SQLE, KDR, PTPN1, PIK3CD, ACHE, EIF2AK1, NPY5R, CYP11B1, PRKCB, LIPA, CCR1, CYP51A1, PRKDC, JAK1, PABPC1, ESR1, KCNA3, PIK3CG, SLC10A2, TYK2, P2RX7, CYP17A1, SLC18A3, SCN9A, PGGT1B, RASGRP1, SHH, CYP2C19, AKR1C3, CNR2, CDK8, IL6ST, JAK3, ESR2, AKR1B10, CHRM4, GCGR, GABBR2, NPC1L1, PRKCE, HSD11B1, GRM5, PRKCA, TRPV3, TRPV1, PTPN22, ICMT, PIK3CB, CHRM3, ABHD6, OPRD1, OPRK1, PIK3CA, EPHX2, JAK2, HMGCR, LRRK2, NOS1, PTGS1, C5AR1

Column: pone.0314125.s001.xlsx-Peppermint-2-ethyl4_5-Dimethylphenol
Genes (97): TNNC1, CYP26B1, BCL2L1, CHEK1, HTR2B, GABRA1, MAPK8, BRAF, BRPF1, EPHX2, GPR84, ADRB1, JAK2, SLC6A2, GPR55, KDR, KCNMA1, BRD1, NOS3, AKT1, HDAC3, DRD3, CD38, MAPT, FGFR1, MAPK9, FLT3, CES1, MAP2, HDAC11, PRKCA, DRD5, HRH4, TNNI3K, SLC6A3, LTB4R, HDAC10, PGR, CDK2, GSK3B, CTSS, HDAC1, MAPK10, HDAC6, CYP26A1, PARP1, ALOX12, GAPDH, AURKA, IDO1, DAO, NOS1, HSD17B1, GPR18, SIRT2, LDHB, MCL1, ESR2, AR, CYP11B1, HSD11B1, ALB, PTK6, GABRB3, CA4, QPCT, CRHR1, CHRM1, PTGS1, CXCR2, CTSK, ESRRG, CHRM2, JAK3, RORC, HTR2C, TUBB1, POLB, ADRB3, CNR1, ADRB2, MC4R, CTSL, DUSP3, ESR1, SLC6A4, JAK1, ALPL, BCL2, TRPA1, LDHA, ASAH1, NISCH, CCR2, CA2, HDAC8, CYP19A1

Column: pone.0314125.s001.xlsx-Peppermint-Isonocamphone
Genes (93): GPBAR1, ACHE, NR1H4, CHRM4, PTGER2, CES2, PTGFR, UGT2B7, ADH1B, MTNR1B, TBXAS1, CYP19A1, ALOX15, TYMS, CHRM2, CYP11B1, MPO, KAT2B, TPO, ADH1C, SLC6A4, ALOX12, CA5A, AR, CHRM1, NQO2, FLT3, NOS2, CYP11B2, SERPINA6, PPARA, ADH4, SIRT2, GSK3B, BRD9, FABP3, SLC5A7, CHRM5, PARP1, ALOX5, GLI2, MMP13, LRRK2, GABBR1, PDE7A, NPC1L1, SIGMAR1, GLI1, PAOX, CA1, SLC6A2, MTNR1A, PPARD, VDR, ADH1A, SLC6A3, SHBG, CHRM3, AKR1B10, DRD4, CTSB, KCNK2, MMP8, FABP5, MGLL, ACE, HMOX1, NR1I3, MAOB, FABP4, IDO1, POLB, CES1, EPHX2, SRD5A1, GRM5, SRD5A2, PARP10, IMPDH2, HSD11B2, FABP2, KCNA5, HTR7, HSD17B3, EPHX1, FFAR1, G6PD, CA4, CA2, CTSL, HSD11B1, CTSK, P2RX7

Column: pone.0314125.s001.xlsx-Peppermint-Trans-sabinen_Hydrate
Genes (98): SLC18A3, AR, BCHE, P2RX7, EPHX2, FABP5, ACP3, G6PD, NR1H3, PTAFR, CYP17A1, HSD11B1, JAK2, SHBG, CA2, PSEN2, TBXAS1, MTNR1A, OPRK1, HRH3, CYP19A1, CA4, ALOX5, PARP1, TNKS2, MAPK1, CLK4, CA1, IMPDH2, ICMT, UGT2B7, JAK1, CDC25B, MMP13, PGR, OPRM1, MAPK8, PPARA, PRMT3, BRD4, EGFR, NR3C2, BRD3, LIPA, HTR2C, NR1I3, SHH, UTS2R, ESR2, AKR1B10, DHODH, PPARD, EIF2AK1, IDO1, KCNA5, CHRM4, SCN5A, FABP4, TRPV3, STK3, ADRA1A, ADRA2C, TYMS, CTSK, CYP11B1, CDC25A, NPC1L1, PABPC1, TRPM8, NQO2, DRD2, BACE1, NR3C1, SCN9A, NR1H4, STK26, TRPV1, OPRD1, FABP3, PTGS2, MTNR1B, GPBAR1, POLA1, CYP11B2, NR4A1, BRD2, HSD17B2, LTA4H, SERPINA6, GABBR1, CTSS, LRRK2, HMOX1, HSD17B3, PRKDC, ADORA2B, SLC6A3, ESR1

Column: pone.0314125.s001.xlsx-Peppermint-1-octene_3-ol
Genes (93): HRH3, STK26, CHRM2, PIM1, IGF1R, JAK3, IDO1, NR3C2, UGT2B7, DRD4, CA4, NOS2, CYP19A1, SLC6A3, PTK2, TNKS2, BACE1, ADORA2B, CHRM1, CYP2C19, TRPM8, SCN9A, LIPE, LTA4H, DRD2, KIF11, PGR, MAPK1, CASP1, INSR, JAK2, KDR, MGLL, KDM1A, ABCC9, KCNA5, ELANE, PIM3, JAK1, ACP3, TYK2, MAPK8, STK3, CYP51A1, MTNR1A, CA1, CES1, CYP11B1, FGFR1, NR1H3, DHODH, CHRM5, SIGMAR1, OPRK1, RPS6KA5, PTGS1, LRRK2, MAP3K14, TRPV3, SCN5A, PTAFR, HSD11B1, OPRM1, F2RL3, MTNR1B, CDK1, TYMS, NOS1, EGFR, AR, UTS2R, PYGL, ADRA1A, CHEK1, CHRM3, ALOX5, TNNC1, PARP1, CHRM4, AURKA, NR1I3, LIPA, AOC3, MAPKAPK2, ADORA2A, CA2, OPRD1, HMOX1, NQO2, CYP2C9, ADRA2C, HSD17B2, CYP11B2

Column: pone.0314125.s001.xlsx-Peppermint-trans-pinene_hydrate
Genes (99): MMP13, LTA4H, NR3C1, MTNR1A, OPRM1, POLB, NQO2, TNKS2, EIF2AK1, TRPV3, FABP4, UTS2R, ADRA2C, G6PD, CHRM3, STK26, ADORA2B, CA2, ADRA1A, AKR1B10, JAK2, DRD2, SLC22A6, PABPC1, FFAR1, MTNR1B, CDC25B, BRD2, DHODH, CYP19A1, PARP1, IMPDH2, CYP11B2, SHBG, FABP5, TRPV1, PPARA, NR1I3, NPC1L1, FABP2, ESR1, POLA1, NR3C2, CHRM1, GPBAR1, CHRM4, CTSS, HMOX1, PTAFR, BCHE, OPRK1, ELANE, SLC6A3, UGT2B7, FABP3, CYP11B1, JAK1, BRD3, SPHK1, CYP17A1, IDO1, SHH, NR1H4, CTSK, P2RX7, SLC18A3, ALOX5, BRD4, AR, KCNA5, PTGS2, PGR, CA4, ACP3, STK3, LRRK2, BRS3, KIF11, HSD17B2, CA1, DPP4, MAPK8, PPARD, PRMT3, CDC25A, EPHX2, ICMT, LIPA, HTR2C, ESR2, GABBR1, TYMS, NR1H3, HSD11B1, TRPM8, SIGMAR1, NR4A1, HRH3, OPRD1

Column: pone.0314125.s001.xlsx-Peppermint-p-cymenen-8-ol
Genes (95): HTR3A, FABP3, CTSK, CYP11B1, NOS2, TRPV3, CLK4, ACP3, CTSS, AR, RPS6KA5, ABCC9, SCN5A, BRD2, JAK1, MTNR1B, CYP19A1, TRPM8, EGFR, DHODH, JAK2, CA1, NR3C1, EPHA4, SLC6A3, PIM3, CHEK1, KCNMA1, CYP11B2, CES1, JAK3, MTNR1A, OPRK1, IGF1R, FGFR1, MAP3K14, SCN9A, PDE10A, EIF2AK1, KCNA5, PRKCZ, MDM2, CASR, PGR, PTK2, CCNE2, KCNE1, AKR1B1, PIM1, TYK2, LRRK2, AURKA, FABP4, INSR, P2RX7, NOS1, PTGS1, STK3, UTS2R, PIM2, ALOX5, VDR, PRKDC, HSD17B2, MAPK1, MAPK8, SRD5A2, CA2, CA4, CYP2A6, GRK2, PLA2G2D, PYGL, CASP1, ELANE, PRKCD, LTA4H, PRKCG, BRD4, PARP1, HTR1D, HMOX1, CES2, ERBB2, PTAFR, TYMS, KDR, DRD2, NR3C2, STK26, CYP51A1, LIPA, BRD3, PRKCA, ADRA1A

Column: pone.0314125.s001.xlsx-Peppermint-β-citronellol
Genes (95): SLC6A4, SCD, ADA, CHRM5, CYP51A1, PRKCA, NR1I3, ACHE, PLA2G1B, FAAH, SERPINA6, PTPN1, POLB, ESR2, EPHX2, THRB, AKR1B10, BRS3, ACP1, FABP1, GLRA1, PER2, SREBF2, NOS1, AR, KCNA3, AKR1C3, PREP, FABP3, PPARD, JAK2, HMGCR, BRD4, PRKCB, TGFBR1, RORA, PTGS1, JAK1, G6PD, SHBG, CA6, RASGRP1, PGR, PRKCD, UGT2B7, CYP11B2, PRKCE, GLUL, NR1H3, FFAR1, PRKCQ, PPARA, TERT, CYP17A1, PTPN6, ESR1, CNR1, JAK3, CHRM2, GPR88, FABP4, HSD11B1, TYK2, NPC1L1, C5AR1, CYP2C19, CYP2C9, SQLE, KCNH2, SLC6A2, CYP11B1, EDNRA, CHRM4, GSK3B, CHRM3, PTGS2, P2RX7, CYP19A1, CCR5, POLA1, CA5A, SCN9A, PIM1, PRKCG, FABP5, VDR, GCGR, EGFR, BCHE, PTPN2, CDK1, EPHX1, MAOA, PIM3, CHRM1

Column: pone.0314125.s001.xlsx-Peppermint-Tricyclene
Genes (26): AR, SHBG, ACHE, SLC47A1, SHH, GPBAR1, CDC25B, CA2, ESR1, NR1I3, CA1, UGT2B7, ESR2, NR1H3, CYP19A1, GRIN1, SLC5A7, CHRNA7, NR1H4, NISCH, CA4, HSD11B1, SLC22A2, TRPM8, CDC25A, SIGMAR1

Column: pone.0314125.s001.xlsx-Peppermint-Trans-3-pinanone
Genes (95): POLB, MGLL, ACHE, NQO2, NR1H4, UGT2B7, ADH1B, CA2, GABBR1, EPHX2, ADH1A, MMP8, KCNK2, IDO1, GPBAR1, FABP4, NOS2, HSD11B1, FLT3, P2RX7, PDE7A, ADH4, AR, MTNR1B, CHRM3, GABRB3, HTR7, FFAR1, SLC6A4, MAOB, SHBG, SIGMAR1, DRD2, PARP1, NPC1L1, VDR, EPHX1, SLC5A7, CTSK, GSK3B, TYMS, CTSB, LRRK2, KAT2B, MMP13, SERPINA6, FABP2, CYP19A1, PIN1, GLI1, SIRT2, CYP11B1, AKR1B10, SRD5A1, ALOX15, MTNR1A, PPARA, SLC6A2, CTSL, KCNA5, G6PD, CYP11B2, TBXAS1, GLI2, CTSC, ALOX5, ACE, CA1, CHEK1, CHRM2, CA4, CHRM4, GABRA2, SLC6A3, PARP10, DRD4, CHRM5, FABP5, PPARD, CHRM1, MMP1, PAOX, HMOX1, SRD5A2, CES1, IMPDH2, MAOA, CA5A, NR1I3, MPO, TNKS2, CES2, ADH1C, BRD9, FABP3

Column: pone.0314125.s001.xlsx-Peppermint-Cis-3-pinanone
Genes (93): HMOX1, NPC1L1, ACE, ALOX15, EPHX1, PARP10, PPARD, MTNR1B, DRD2, PIN1, MMP8, PPARA, NOS2, SLC6A4, ADH4, SLC6A2, CYP11B1, EPHX2, MPO, KAT2B, FABP4, FABP3, CA5A, IDO1, ALOX5, G6PD, CHRM2, ADH1B, CHRM1, NQO2, SERPINA6, SIRT2, UGT2B7, CES1, CHRM5, KCNK2, GLI2, SRD5A2, MAOB, ADH1C, MMP1, SIGMAR1, CTSK, PDE7A, CTSL, CYP11B2, CA2, ACHE, ADH1A, PAOX, PARP1, GLI1, TNKS2, DRD4, SLC6A3, TYMS, CTSC, SRD5A1, CHRM4, BRD9, AKR1B10, NR1I3, FFAR1, MAOA, POLB, CES2, IMPDH2, AR, GABBR1, MTNR1A, KCNA5, MGLL, GPBAR1, CTSB, P2RX7, CHRM3, HTR7, CYP19A1, FABP2, LRRK2, GSK3B, CA1, NR1H4, CHEK1, MMP13, HSD11B1, VDR, SHBG, CA4, SLC5A7, FABP5, TBXAS1, FLT3

Column: pone.0314125.s001.xlsx-Peppermint-Eugenol_methyl_ether
Genes (90): CDC7, AR, ADORA2B, GRM4, SRC, BRD9, JAK1, EP300, PDE7A, JUN, GALR3, NQO1, CTSF, CA3, NUDT1, CALM1, PARP1, ACHE, PIK3CA, JAK3, HMOX1, CISD1, JAK2, USP13, CYP17A1, TYK2, MGLL, CYP11B1, PDE10A, GABRA5, EPHB3, LRRK2, CHRM1, TGM2, ALOX15, TBXAS1, CYP11B2, P2RX7, CTSC, MCHR1, HTT, KAT2B, PDE2A, PDE11A, CHRM3, NQO2, PDE3A, BDKRB2, PDE5A, RGS4, CTSV, ADORA2A, CTSS, CTSK, F13A1, GRM5, XPO1, GRM2, MIF, CTSH, CA2, KDR, NOS3, CYP19A1, CREBBP, PABPC1, CYP3A4, HMGCR, TNKS2, HTR2A, DRD2, GABRA1, NOS1, PDE9A, CA13, CYP2A6, USP10, GABRB3, PTGS1, PDE7B, MKNK1, MST1R, HPGDS, TNKS, CHRM5, HSD17B3, PIK3CB, BRPF1, QPCT, CHRM2

Column: pone.0314125.s001.xlsx-Peppermint-Estragole
Genes (91): AR, TERT, CHEK1, NQO1, SLC6A4, NAMPT, ALOX5, NUDT1, CA2, MST1R, BRD9, QPCT, CA5B, JAK3, PDE7A, KCNK2, LIPE, ALOX15, CA7, PRKDC, MPO, SRD5A1, GRM5, LRRK2, HSD17B3, AURKA, BRPF1, SIRT2, KDR, HMOX1, CYP2A6, TGM2, LTA4H, MALT1, ADH1C, CTSL, PARP1, ESR1, PDE9A, GSR, ESRRG, TNKS, ACHE, XPO1, MET, TYMS, NAT1, ADH1A, TPO, ABAT, CA3, CALM1, TNKS2, CYP11B1, P2RX7, CA13, MMP1, MAOB, CREBBP, GRM4, NOS2, MMP13, MGLL, JAK2, HPGDS, HTT, JAK1, CDC7, NOS1, FLT3, IGF1R, NOS3, PRKCA, TYK2, ADH1B, ACE, CTSK, KAT2B, ALOX12, EPHX1, RGS4, ALDH5A1, GRM2, USP13, HDAC8, PARP10, USP10, CYP11B2, BCHE, MMP8, PDE5A

Column: pone.0314125.s001.xlsx-Peppermint-Benzene_acethaldheyde
Genes (89): PABPC1, MKNK1, NQO2, CHRM5, BDKRB2, USP10, NOS3, ACHE, JAK3, CISD1, GRM4, GRM2, KDR, MCHR1, CHRM3, CTSV, GABRA1, ALOX15, JAK1, EP300, CHRM2, MST1R, HTT, EPHB3, TGM2, PDE3A, PDE11A, P2RX7, CTSK, PDE7A, CTSS, TNKS2, NQO1, CREBBP, PDE10A, CYP3A4, CTSF, NOS1, GALR3, MGLL, CYP11B2, HSD17B3, RGS4, CA3, LRRK2, GRM5, USP13, PIK3CB, F13A1, HMOX1, PIK3CA, BRPF1, CTSH, TYK2, CA13, PDE2A, CTSC, GABRA5, HMGCR, TBXAS1, PDE7B, TNKS, CDC7, PDE5A, CYP2A6, ADORA2B, HTR2A, PDE9A, BRD9, MIF, CALM1, PTGS1, AR, JAK2, CYP17A1, SRC, PARP1, XPO1, CA2, CYP11B1, NUDT1, HPGDS, CYP19A1, KAT2B, ADORA2A, JUN, CHRM1, QPCT, DRD2

Column: pone.0314125.s001.xlsx-Peppermint-14-hydroxy-9-epi-E-Caryophyllene
Genes (99): PDE10A, PIK3CG, PTPN11, PIM3, LSS, PDE2A, NR1H3, PTGS1, KCNA3, TERT, ADA, SLC18A3, PRKDC, GRIA2, FABP4, HSD11B1, FABP1, NOS1, RASGRP1, PIM1, SHBG, CNR1, SQLE, PRKCE, FAAH, CHRM4, PPARA, PRKCH, FABP5, CES2, PIK3CA, G6PD, ICMT, CNR2, AR, PTPN6, SLC6A4, EPHX2, PTPN2, ESR1, FFAR1, PRKCD, RORA, SREBF2, CYP19A1, PDE4D, PRKCG, HMGCR, SLC6A2, IDO1, TYK2, JAK3, GCGR, JAK2, CHRM1, BCHE, AKR1B10, TOP1, HSD11B2, NPY5R, JAK1, CYP2C19, PPARD, ABHD6, CYP51A1, KCNH2, PTPN1, ESR2, BRS3, PIK3CB, NPC1L1, PLA2G1B, EPHX1, PRKCB, ACHE, PABPC1, GRM5, PRKCQ, PREP, CHRM3, PER2, CHRM2, PTPRF, ATP12A, POLB, UGT2B7, FABP3, PTGS2, CYP17A1, HSD17B3, RORC, CHRM5, VDR, PIK3CD, NR1I3, ACP1, SCN9A, SCD, IL6ST

Column: pone.0314125.s001.xlsx-Peppermint-epi-α-muurolol
Genes (99): PPARG, NR1H3, FABP3, BRD2, TRPM8, PIK3CA, SHBG, CYP2C19, ABHD6, SLC10A2, PREP, NR3C1, CDC25A, DHCR7, EIF2AK1, HIF1A, ICMT, PTPN11, ESR1, SLC6A4, OXTR, PIK3CB, RORC, FABP5, G6PD, P2RX7, SREBF2, SLC18A3, MTNR1A, TERT, PPARD, POLB, NR1I3, FABP1, FNTA, PPARA, CA2, TRPV3, AR, ATP12A, PLA2G1B, C5AR1, CHRM2, NR3C2, ACP1, PTGES, SIGMAR1, AKR1B10, LSS, CA1, EPHX2, CYP17A1, PTPN2, PTGS2, SCD, BRD4, IDO1, LIPA, PTPRF, PDE4D, CD81, RORA, FABP4, BCHE, BRD3, LTB4R, PTGS1, PABPC1, CES2, UGT2B7, CYP51A1, TOP2A, HRH3, NR1H2, CDC25B, RASGRP3, NPY2R, HMGCR, MAPK3, NOS2, PGR, SQLE, PARP1, SLC6A3, TOP1, MTNR1B, NPC1L1, GLRA1, PTPN1, PTPN6, SLC6A2, ACHE, HSD11B1, FFAR1, CYP19A1, ESR2, CA4, SERPINA6, NPY5R

Column: pone.0314125.s001.xlsx-Peppermint-cis-cadinen-4-en-7-ol
Genes (98): TBXAS1, AR, SLC6A3, SCD, TOP1, LIPA, RORC, OXTR, P2RX7, FABP4, NOS2, NR1H2, FABP1, CA4, ICMT, POLB, CDC25A, MTNR1A, CYP17A1, BRD2, HSD11B1, CHRM3, CHRM2, EBP, NR3C1, UGT2B7, BRD3, BRD4, SLC6A2, ACHE, ESR1, AKR1B10, FFAR1, PABPC1, SQLE, SIGMAR1, PTPRF, PREP, PDE4D, CYP2C19, CD81, NR1H3, PLA2G1B, MAPK3, PTGS2, PPARD, NPY2R, SHH, SLC10A2, HMGCR, GLRA1, EPHX2, CES2, ACP1, RORA, PTPN11, PRKCH, FABP3, IDO1, PTPN2, EIF2AK1, NPC1L1, MTNR1B, CHRM1, CYP19A1, SHBG, G6PD, FABP5, NR4A1, DHCR7, PTGER4, PIK3CA, NPY5R, ESR2, PTPN6, HRH3, TERT, PTGER2, PPARG, ABHD6, PIK3CB, TRPV3, FNTA, PTGIR, PPARA, TRPM8, VDR, SREBF2, SERPINA6, CYP51A1, NR1I3, PGR, CDC25B, SLC18A3, PTPN1, SLC6A4, BCHE, ATP12A

Column: pone.0314125.s001.xlsx-Peppermint-Piperitenone
Genes (97): NOS1, SHBG, ESR2, MAOA, GPBAR1, PRKCH, METAP1, FABP1, DRD4, MPO, PLA2G4B, ESR1, ADORA3, NQO1, ACE, NOS2, TYMS, CCR5, SRD5A1, SLC6A2, NR1I3, CTSD, KMT5A, PARP1, NPC1L1, BRD9, DRD2, CHRM5, AR, FABP4, SIGMAR1, SLC6A3, ACHE, FAAH, PGR, PPARG, PLA2G4A, ALOX12, GRM5, MAOB, PLA2G4C, FABP3, SIRT2, SRD5A2, FFAR1, PTGES, PPARD, P2RX7, ADH1A, CHRM2, TBXAS1, HSD11B1, CDC25A, CHRM1, MAPK3, AKR1B10, CHRNA7, GLI2, HSD11B2, GSK3B, IL6, GLUL, CNR1, NR1I2, CA4, PPARA, HTR7, CHRM3, HSD17B3, ADH1C, CYP17A1, CYP19A1, PTPN2, BCHE, NR3C2, PTPN11, ADAM17, NR1H3, NR3C1, TRPA1, PDE7A, TOP1, CTSK, RORA, TRPV1, BACE1, CA1, POLB, EPHX1, GLI1, TDO2, PARP10, KCNK2, CA2, CHRM4, NOS3, SERPINA6

Column: pone.0314125.s001.xlsx-Peppermint-cis-pulegol
Genes (99): HMOX1, ACHE, OPRK1, PTPN6, LRRK2, TRPV3, SLC6A3, HSD11B1, PTAFR, CA2, PPARG, PTK2B, GLRA1, G6PD, DRD2, CYP51A1, PLA2G1B, ADRA2C, HRH3, ADRA1A, CHRM4, SIGMAR1, RORA, ESR2, P2RX7, MTNR1A, KCNA5, TNKS2, ADORA2B, PARP1, ICMT, CYP17A1, SREBF2, CYP2C19, SCD, PTPN1, MAPK1, CTSK, FABP3, EGFR, NQO2, SHBG, CA1, PTPRF, UGT2B7, FABP4, BCHE, EPHX2, SLC6A2, CA4, STK3, OPRM1, SCN5A, MAPK8, BRD3, FABP1, LIPA, SLC6A4, AR, PTPN2, NR1H3, GC, TRPM8, BRD2, PTGS2, JAK2, EIF2AK1, CHRM2, TYMS, NR3C2, AKR1B10, PGR, NPC1L1, FFAR1, MTNR1B, LTB4R, JAK1, BRD4, NTRK1, PTGS1, ESR1, SCN9A, PPARD, NR1I3, CYP19A1, OPRD1, STK26, ACP1, HSD17B2, HRH4, PPARA, SQLE, LTA4H, UTS2R, HTR2C, NR3C1, ATP12A, FABP5, DHODH

Column: pone.0314125.s001.xlsx-Peppermint-Thymol_methyl_ether
Genes (95): HSD11B1, CALM1, PARP1, SRD5A1, CASR, FDFT1, GABRA5, LIPE, GABRA1, THRB, CTSK, CNR2, RARB, THRA, CTSV, CTRB1, CHRNA4, XPO1, OPRD1, CYP11B1, TBXAS1, ALOX12, TRPM8, CYP2A6, PTGS2, HRH3, STAT3, SLC6A4, NCEH1, PDE10A, ADRA1A, PABPC1, ESRRG, MGLL, MAOB, GRM4, BRD9, HSD17B3, CYP11B2, GLI2, FLT3, KAT2B, HTR1A, CA2, KCNK2, HTR2B, TNKS2, ADH1C, RARA, HTR6, DRD5, BRD4, CHRNA3, PDE7A, ESR1, HTR2C, CTSB, LRRK2, CETP, HDAC8, HTR2A, CTSC, HMGCR, TYR, ALOX15, EPHX1, CTRC, IGF1R, ADH1A, ALB, GLI1, CTSH, CCR5, CNR1, HTR1B, TRPA1, CYP19A1, CTSF, OPRM1, ESR2, ALOX5, PTGS1, MAPT, P2RX7, EPHX2, TTR, DRD1, MPO, ERN1, CTSL, CTSS, ABCB1, AOC3, ACHE, RARG

Column: pone.0314125.s001.xlsx-Peppermint-trans-carveol
Genes (95): CYP11B1, HRH3, NR3C1, CHRM4, SQLE, CYP17A1, CHRM1, EIF2AK1, STK26, MTNR1A, PTK2, PARP1, CYP19A1, AURKA, MTNR1B, ACHE, LIPA, SLC6A4, SCN9A, FGFR1, INSR, SPHK1, SREBF2, RORA, JAK3, HRH4, HMOX1, ESR2, CHRM3, JAK1, AKR1B1, KMT5A, IGF1R, ELANE, LTA4H, RPS6KA5, CASP1, ADRA2C, CHRM2, PIM1, MDM2, PRKDC, NPC1L1, EGFR, CA1, SHBG, NOS1, AKR1C3, NR1I3, PTPN1, ADRA1A, PTGDR, STK3, LTB4R, MAPK8, SCN5A, CYP2C19, TRPV3, CHRM5, UTS2R, BCHE, BRD2, P2RX7, ACP3, TOP1, CA4, SLC6A2, SPHK2, NR1H3, SRD5A2, ABCC9, DRD2, JAK2, KDR, PTAFR, CA2, TYK2, AOC3, BRD3, CYP11B2, HSD17B2, TRPM8, AR, CYP51A1, DHODH, BRD4, TYMS, LRRK2, PPARD, PIM3, SLC6A3, SIGMAR1, KCNA5, ESR1, PTGFR

Column: pone.0314125.s001.xlsx-Peppermint-Cymen-8-ol
Genes (95): CA1, PYGL, MDM2, PRKCD, PTAFR, MAPK1, LIPA, PRKDC, AR, DRD2, AKR1B1, KDR, CYP2A6, NOS1, ACP3, CASP1, ADRA1A, PIM1, SLC6A3, PRKCG, PARP1, VDR, UTS2R, TYK2, SCN5A, GABRA1, ERBB2, BRD2, PLA2G2D, IGF1R, PIM3, JAK2, PTK2, OPRK1, CYP51A1, ABCC9, KCNMA1, CYP11B2, FABP4, CTSK, FGFR1, EIF2AK1, CASR, HTR3A, PGR, NR3C1, INSR, FABP3, PTGS1, LRRK2, MAP3K14, HTR1D, JAK3, CA2, JAK1, NOS2, AURKA, TRPM8, MAPK8, PRKCA, SCN9A, CES2, KCNA5, HSD17B2, DHODH, P2RX7, EGFR, CES1, PIM2, GRK2, EPHA4, BRD3, ALOX5, CYP19A1, SRD5A2, MTNR1B, HMOX1, BRD4, ELANE, LTA4H, MTNR1A, RPS6KA5, TYMS, KCNE1, CTSS, STK26, CA4, PDE10A, CHEK1, CLK4, STK3, TRPV3, PRKCZ, NR3C2, CYP11B1

Column: pone.0314125.s001.xlsx-Peppermint-Camphene_hydrate
Genes (99): TRPM8, OPRK1, KCNA5, AKR1B10, SPHK1, MMP13, PARP1, GRM5, POLB, ESR2, DPP4, BRD2, UTS2R, CDC25B, HSD17B2, PTK2B, FFAR1, HSD17B3, IDO1, ADORA2A, BRD3, SHBG, CHRM4, UGT2B7, NR1H3, PPARA, PGR, TACR1, SERPINA6, SHH, HCRTR1, MTNR1A, CA2, LIPA, BACE1, ADRA1A, NQO2, DHODH, ADORA2B, OPRM1, G6PD, CA1, HCRTR2, BRD4, FABP2, SLC18A3, MTNR1B, HRH4, PTAFR, NPC1L1, EIF4H, CYP51A1, NR1I3, CDC45, CDC25A, FABP5, FABP3, SIGMAR1, PTPRC, ADRA2C, DRD2, EIF2AK1, CYP2C19, PPARD, GABBR1, CA4, ELANE, POLA1, SLC6A3, NR1H4, FABP4, PABPC1, TNKS2, SLC22A6, IMPDH2, MAPK8, P2RX7, NR3C1, PREP, LRRK2, GPBAR1, ICMT, CYP19A1, OPRD1, PTGER2, NR3C2, HTR2C, PTGFR, ALOX5, CREBBP, HMOX1, HRH3, TRPV3, HSD11B1, PTGS2, ESR1, TSPO, AR, BCHE

Column: pone.0314125.s001.xlsx-Peppermint-1-O-menthen-8-ol
Genes (99): PPARD, OPRD1, UGT2B7, HTR2C, KCNA5, IMPDH2, BRD3, HRH3, PTAFR, G6PD, TRPV1, LTA4H, SHH, SHBG, FABP4, EPHX2, CA2, AKR1B10, IDO1, EIF2AK1, CA4, TYMS, CA1, TACR1, MAPK8, LIPA, ADORA2B, ALOX5, NR3C1, FABP5, JAK2, SIGMAR1, NR1H3, BRD2, STK3, HSD11B1, DPP4, NR4A1, MTNR1A, PABPC1, NPC1L1, HMOX1, DHODH, PPARA, CYP17A1, PTK2B, ESR2, P2RX7, PTGS2, NR1H4, SLC6A3, OPRK1, SLC22A6, JAK1, SLC18A3, CNR2, C5AR1, CYP11B1, ADRA2C, TRPV3, CDC25A, SPHK1, DRD2, SCN5A, CDC25B, FABP3, AR, PGR, ADRA1A, CYP11B2, BRD4, GABBR1, TRPM8, STK26, NR1I3, MTNR1B, ESR1, ICMT, FFAR1, PARP1, LRRK2, GPBAR1, NQO2, HSD17B2, POLB, NR3C2, CNR1, TNKS2, FABP2, TSPO, UTS2R, SCN9A, HRH4, CHRM4, MMP13, GRM5, POLA1, CYP19A1, OPRM1
